Paper: PMC8602912
Gene lists read by software from the paper's tables and supplementary files (Rummagene). Names were converted to human gene symbols, whatever the organism studied; row order is not kept.

Column: fendo-12-756137.nxml--Gene
Caption: Asians after checking for LD (r2 < 0.001), palindromic SNP and weak IVs ( **Table 2**)  PCOS SNPs used to construct the instrument variable in AsiansTHADALHCGRFSHRC9orf3(AOPEP)DENND1AYAP1RAB5B/SUOXHMGA2TOX3INSRSUMO1P1
Genes (8): DENND1A, FSHR, HMGA2, INSR, LHCGR, THADA, TOX3, YAP1
